Paper: PMC4188477
Gene lists read by software from the paper's tables and supplementary files (Rummagene). Names were converted to human gene symbols, whatever the organism studied; row order is not kept.

Column: v1.xml-Table_1-TCR
Genes (14): C4A PTPN11 BRAF C2 SOS2 RIT1 C3 C5 LZTR1 C6 NRAS RAF1 SOS1 KRAS
